Paper: PMC5554756
Gene lists read by software from the paper's tables and supplementary files (Rummagene). Names were converted to human gene symbols, whatever the organism studied; row order is not kept.

Column: v1.xml-Table_1-Protein
Genes (22): USP3 ITCH MARCHF5 SEC14L1 TRIM13 DHX58 ARL16 RNF125 TRIM59 UBD USP25 NOD2 USP15 RNF122 USP21 TNFAIP3 ARL5B PLK1 NLRX1 SMURF2 EZH2 TSPAN6
